Source: Rummagene, which extracts columns of genes from supplementary tables. Genes are given as human symbols even where the study used another organism, and not in the table's order.

Genes (30): CCL4, APOBEC3B, CCL18, APOBEC3G, HLA-A, CUL5, POLR1H, TSG101, TLR4, CCL11, IDH1, CXCR6, LY6D, CD209, TLR8, CCL5, IL4, HLA-B, HLA-C, CXCR1, DEFB1, IL10, GML, CCL17, PROX1, NCOR2, CCL2, MYH9, TLR9, IRF1
Column: 9163719.f1.xlsx-Sheet1-Unnamed_2
Caption: Table 1 HIV host genetic factor genes

Paper: PMC5488239
